Gene lists read by software from the paper's tables and supplementary files (Rummagene). Names were converted to human gene symbols, whatever the organism studied; row order is not kept.

Genes (19): SPATA31G1, FNDC7, ULBP1, VSNL1, CHAC1, IGFBP5, DHRS2, ATP10B, HBEGF, MFAP5, MXRA5, ATF3, LOX, KRT4, KRT15, AKR1B10, DDIT3, NPR3, ETV5
Column: ol-14-01-0234.nxml--Gene_symbol
Caption: or downregulated, calculated from the microarray data, are displayed in in Tables I and **II**  Representative genes that were upregulated or downregulated in response to CTD treatment in TSGH-8301 cellsTRNAP24PFNDC7HBEGFDHRS2ATF3ETV5ULBP1CHAC1C9orf131DDIT3KRT4MFAP5VSNL1KRT15ATP10BIGFBP5AKR1B10NPR3LOXMXRA5

Paper: PMC5494876
